Paper: PMC7870822 (part 1 of 12)
Source: Rummagene, which extracts columns of genes from supplementary tables. Genes are given as human symbols even where the study used another organism, and not in the table's order.

Column: 41467_2021_21146_MOESM12_ESM.xlsx-Supplemental_Data_File_10-Associated_Genes
Caption: according to analyses using the hypergeometric test (Supplementary Fig. 4a and Supplementary Data Files 8–**10**)  Supplementary Data 10
Genes (23): ABCB1, ACE, ADRB2, ANKRD37, APOE, AR, CFTR, CYP2C19, F5, FMR1, HFE, HLA-B, HLA-DRB1, LMNA, MLH1, MYBPC3, MYH7, POLG, TNF, TP53, VEGFA, WNT16, XRCC1

Column: 41467_2021_21146_MOESM12_ESM.xlsx-Supplemental_Data_File_10-Unnamed_2
Caption: according to analyses using the hypergeometric test (Supplementary Fig. 4a and Supplementary Data Files 8–**10**)  Supplementary Data 10
Genes (27): AGT, APOE, CFH, DMD, F2, HLA-DQB1, HLA-DRB1, IL10, IL13, IL1B, IL6, JAK2, KLK3, KRAS, LMNA, MSH2, MTHFR, MYH7, NOS3, NOTCH1, OGG1, OPA1, PTGIS, SCN1A, STK24, TGFB1, TNF

Column: 41467_2021_21146_MOESM12_ESM.xlsx-Supplemental_Data_File_10-Unnamed_3
Caption: according to analyses using the hypergeometric test (Supplementary Fig. 4a and Supplementary Data Files 8–**10**)  Supplementary Data 10
Genes (29): AGTR1, AK4, ASCC1, BRAF, CFTR, COMT, CTLA4, CYP17A1, CYP2C9, EGFR, EGLN1, ERCC2, FXN, HLA-DRB1, IL1B, IL1RN, IL4, JAK2, KDR, MSH6, MTHFR, MTRR, NDUFS2, NOS3, PNPLA3, PON1, PTPN22, TNF, TNNT2

Column: 41467_2021_21146_MOESM12_ESM.xlsx-Supplemental_Data_File_10-Unnamed_4
Caption: according to analyses using the hypergeometric test (Supplementary Fig. 4a and Supplementary Data Files 8–**10**)  Supplementary Data 10
Genes (28): ACE, AGTR1, APC, APOE, ARRDC3, BRAF, DMPK, GSTM1, HLA-B, HLA-DQB1, HTRA1, IL10, IL1B, KRAS, MEFV, MTHFR, MYBPC3, NOS3, PPARG, RRM2B, SCN2A, SERPINE1, TNF, TNNI3, TP53, TRPA1, VEGFA, VKORC1

Column: 41467_2021_21146_MOESM12_ESM.xlsx-Supplemental_Data_File_10-Unnamed_5
Caption: according to analyses using the hypergeometric test (Supplementary Fig. 4a and Supplementary Data Files 8–**10**)  Supplementary Data 10
Genes (33): ABCB1, ACE, ADRB1, AGTR1, BRCA1, CAPN2, CCR5, CTLA4, CYP2C9, FLT1, GABRG2, GSTT1, HBB, HFE, HLA-A, HLA-DQB1, IDH1, IL1B, IL4R, INHBA, JAK2, KRAS, MTHFR, MTR, MUTYH, MYH7, MYL2, PMS2, PPARG, PTPN22, SURF1, TLR4, TP53

Column: 41467_2021_21146_MOESM12_ESM.xlsx-Supplemental_Data_File_10-Unnamed_6
Caption: according to analyses using the hypergeometric test (Supplementary Fig. 4a and Supplementary Data Files 8–**10**)  Supplementary Data 10
Genes (31): APOE, AR, BRAF, CD14, CETP, CFB, CTLA4, CYP2C9, EPAS1, F5, FGB, GJB2, GSTM1, HLA-DQA1, HLA-DRB1, IL10, IL1RN, IL6, MBL2, MDM2, MYBPC3, NOS3, SLC25A4, STAT4, TCF7L2, TP53, TPM1, UCP2, VDR, VEGFA, XRCC3

Column: 41467_2021_21146_MOESM12_ESM.xlsx-Supplemental_Data_File_10-Unnamed_7
Caption: according to analyses using the hypergeometric test (Supplementary Fig. 4a and Supplementary Data Files 8–**10**)  Supplementary Data 10
Genes (28): AGT, ATM, BRCA2, CRP, CYP11B2, CYP2C19, EGFR, G6PD, GADD45B, GSTP1, HIF1A, HLA-A, HLA-B, HLA-DRB1, IL10, IL6, MEFV, MLH1, MYL3, OPA3, RET, RFC1, SERPINE1, TNF, TP53, TTN, UCP3, VKORC1

Column: 41467_2021_21146_MOESM12_ESM.xlsx-Supplemental_Data_File_10-Unnamed_8
Caption: according to analyses using the hypergeometric test (Supplementary Fig. 4a and Supplementary Data Files 8–**10**)  Supplementary Data 10
Genes (30): ACE, ADAM33, APEX1, BRAF, C2, CTLA4, CYP2C19, FLT1, FOSL1, GHR, GNB3, GSTT1, HIF1A, HLA-DQA1, IL10, IL1A, IL1B, IL6, LPL, MSH2, MUTYH, POLG2, SLC2A1, SLCO1B1, TET2, TGFB1, TLR4, TNF, TNNT2, WRN

Column: 41467_2021_21146_MOESM12_ESM.xlsx-Supplemental_Data_File_10-Unnamed_9
Caption: according to analyses using the hypergeometric test (Supplementary Fig. 4a and Supplementary Data Files 8–**10**)  Supplementary Data 10
Genes (32): ABCC2, ACTC1, ADRB2, BECN1, BRAF, BRCA2, C3, CBS, F13A1, GPX3, GSTM1, GSTP1, HLA-B, IDH2, IL1B, IL4, IL6, INS, IRF5, ITGB3, LDLR, MEFV, MTHFR, PMS2, PTGS2, PTPN22, SMAD7, SPINK1, TNF, TNNI3, TPM1, TYMP

Column: 41467_2021_21146_MOESM12_ESM.xlsx-Supplemental_Data_File_10-Unnamed_10
Caption: according to analyses using the hypergeometric test (Supplementary Fig. 4a and Supplementary Data Files 8–**10**)  Supplementary Data 10
Genes (32): ACE, ADD1, ADIPOQ, ADM, AGT, APOB, BRCA1, CCR5, COL18A1, CYP11B2, FAS, FGB, FLG, G6PD, GSTP1, GSTT1, HLA-A, HLA-B, HLA-DQB1, HLA-DRB1, IL6, KL, LTA, MTHFR, NF1, PIK3CA, PROC, SLC19A1, SZT2, TP53, XPC, XRCC1

Column: 41467_2021_21146_MOESM12_ESM.xlsx-Supplemental_Data_File_10-Unnamed_11
Caption: according to analyses using the hypergeometric test (Supplementary Fig. 4a and Supplementary Data Files 8–**10**)  Supplementary Data 10
Genes (31): ABCA1, ACTC1, ANGPTL4, BRCA1, BRCA2, CFB, CYP19A1, CYP4F2, ERCC1, F13A1, F2, FCGR2A, GLA, GNB3, GSTP1, HLA-A, HLA-DQA1, IFNG, IL6, KLF4, LIPC, LTA, MTHFD1, MTHFR, MTIF3, MUC5B, NBN, SENP1, SLC6A4, TGFB1, ZMPSTE24

Column: 41467_2021_21146_MOESM12_ESM.xlsx-Supplemental_Data_File_10-Unnamed_12
Caption: according to analyses using the hypergeometric test (Supplementary Fig. 4a and Supplementary Data Files 8–**10**)  Supplementary Data 10
Genes (33): ABCB1, ACADVL, ACE, ADRB1, AGTR1, APOE, ATM, CAPN3, CDKN2A, ERCC2, F5, FLG, FLT3, GLRX2, GSTM1, GSTP1, HIF1A, HLA-A, HLA-DRB1, IL1B, JAK2, KRAS, MECP2, MEN1, MTHFR, NOS3, PROCR, RUNX1, SCN5A, TLR4, TNF, VDR, ZHX2

Column: 41467_2021_21146_MOESM12_ESM.xlsx-Supplemental_Data_File_10-Unnamed_13
Caption: according to analyses using the hypergeometric test (Supplementary Fig. 4a and Supplementary Data Files 8–**10**)  Supplementary Data 10
Genes (33): APOE, BRCA2, C2, COL5A1, ERRFI1, F7, FTO, GSTT1, HLA-DQB1, HSPA1A, IL1RN, IL6, ITGB3, KCNQ2, LIPC, MBL2, MDM2, MPL, MTHFR, NOS3, PIK3CA, PPARG, PPARGC1A, PTEN, PTGS2, RDH12, SERPINE1, SHH, STAT4, TGFB1, TP53, TTN, ZNF277

Column: 41467_2021_21146_MOESM12_ESM.xlsx-Supplemental_Data_File_10-Unnamed_14
Caption: according to analyses using the hypergeometric test (Supplementary Fig. 4a and Supplementary Data Files 8–**10**)  Supplementary Data 10
Genes (31): APOE, BHMT, BRCA1, C3, CRP, CRYAB, CYP11B2, CYP1A1, DUSP6, ENDOG, ERCC2, F5, FCGR2A, FGF2, FLT3, GSTM1, HSPA1B, IFNG, IL10, IL1B, IL4, IL6, ITGA2, KCNJ11, KRAS, MSH6, PLN, REN, SLC6A4, TP53, VDR

Column: 41467_2021_21146_MOESM12_ESM.xlsx-Supplemental_Data_File_10-Unnamed_15
Caption: according to analyses using the hypergeometric test (Supplementary Fig. 4a and Supplementary Data Files 8–**10**)  Supplementary Data 10
Genes (31): AGTR2, CYP1A1, DIABLO, EGF, EPHX1, FCGR2A, FMR1, GATA1, GSTT1, HBA1, HLA-B, HLA-C, HSPA1L, HTR2A, IL1RN, IL6, KRAS, LDLR, MYL2, NOS3, NPM1, ORMDL3, PPARG, PRKAG2, PTGS1, SERPINA1, SERPINE1, TNF, TRDMT1, ULBP1, WRN

Column: 41467_2021_21146_MOESM12_ESM.xlsx-Supplemental_Data_File_10-Unnamed_16
Caption: according to analyses using the hypergeometric test (Supplementary Fig. 4a and Supplementary Data Files 8–**10**)  Supplementary Data 10
Genes (34): ABCB1, ACADM, ADRB2, APOA5, APOB, CA3, CD14, CHEK2, CMA1, COL4A1, DES, DNMT3A, EGFR, FCGR3A, GABRA1, GSTP1, HLA-A, HLA-DQB1, HLA-DRB1, IFNG, IL6, IRF5, MEFV, MPL, NOS3, NRAS, PLN, REN, STK11, TCN2, TGFB1, TLR2, TNF, XPC

Column: 41467_2021_21146_MOESM12_ESM.xlsx-Supplemental_Data_File_10-Unnamed_17
Caption: according to analyses using the hypergeometric test (Supplementary Fig. 4a and Supplementary Data Files 8–**10**)  Supplementary Data 10
Genes (33): ADRB1, ADRB2, AGT, APOE, AR, BDKRB2, CALR, CCR5, CDKAL1, CETP, CYP2C9, CYP3A4, DNMT3B, EGF, EGFR, ERCC5, F2, F8, GCH1, GSTM1, IL1RN, IL4, MS4A2, PAH, PIK3CA, POLG, PRSS1, STX11, TNFAIP3, TNNC1, UGT2B7, WT1, XRCC3

Column: 41467_2021_21146_MOESM12_ESM.xlsx-Supplemental_Data_File_10-Unnamed_18
Caption: according to analyses using the hypergeometric test (Supplementary Fig. 4a and Supplementary Data Files 8–**10**)  Supplementary Data 10
Genes (32): ACE, APOA1, CHRNA4, CMA1, CRELD1, CSRP3, CYP1A1, ERCC4, F13A1, F2, FCGR3A, GP1BA, GSTM1, GSTT1, HBA1, HLA-DQA1, HLA-DQB1, HLA-DRB1, HSPA1B, IFNG, IL10, NFE2L2, NPM1, PTPN22, SCNN1A, SIRT3, SLC30A8, SMAD4, STC2, TAT, TGFB1, TPM1

Column: 41467_2021_21146_MOESM12_ESM.xlsx-Supplemental_Data_File_10-Unnamed_19
Caption: according to analyses using the hypergeometric test (Supplementary Fig. 4a and Supplementary Data Files 8–**10**)  Supplementary Data 10
Genes (34): ACE, ADRA2C, APC, APOA5, BDNF, BMP2, CALR, CD14, CFI, COL18A1, CSRP3, CTNNB1, CYBA, GLI2, GP6, GSTT1, IL1B, IL1RN, IL2, IL23R, KCNJ5, LPL, LTC4S, MBL2, MYB, NBN, NQO1, NR3C1, NRAS, P4HA1, PON1, SIRT1, TLR4, XPA

Column: 41467_2021_21146_MOESM12_ESM.xlsx-Supplemental_Data_File_10-Unnamed_20
Caption: according to analyses using the hypergeometric test (Supplementary Fig. 4a and Supplementary Data Files 8–**10**)  Supplementary Data 10
Genes (35): AGTR1, APC, BDNF, CCR5, CDKL5, CDKN2A, DLL1, EPHX1, ERCC1, F7, FCGR3B, HFE, HLA-DQB1, HLA-DRB1, IL10, IL6, LIPC, LTA, MECP2, MSRB2, MTHFR, MYH1, MYH6, NOS3, SLC6A4, SPP1, TCAP, TGFB1, TLR2, TLR3, TNF, VDR, XRCC1, XRCC4, ZNF704

Column: 41467_2021_21146_MOESM12_ESM.xlsx-Supplemental_Data_File_10-Unnamed_21
Caption: according to analyses using the hypergeometric test (Supplementary Fig. 4a and Supplementary Data Files 8–**10**)  Supplementary Data 10
Genes (34): ABCB1, ABO, ACE, ACE2, APOE, ASXL1, ATXN3, BMPR2, BRCA1, CDKN1B, CXCL12, EDN1, EPHX1, ERBB2, ERCC5, F5, GSTP1, GTF2I, HSPB2, IL10, IL2RA, KCNA5, LPL, MMP3, NOD2, PADI4, PROCR, SGCD, TLR2, TLR4, TNF, TNFAIP3, TSC2, VEGFA

Column: 41467_2021_21146_MOESM12_ESM.xlsx-Supplemental_Data_File_10-Unnamed_22
Caption: according to analyses using the hypergeometric test (Supplementary Fig. 4a and Supplementary Data Files 8–**10**)  Supplementary Data 10
Genes (32): ABO, ADIPOQ, ALDOC, APOB, CCL2, CCR2, ESR1, GSTM1, GSTT1, HLA-C, HLA-DRB1, HSPA1B, IL10, IL1A, IL6, ITPA, KLKB1, KRAS, MDM2, MLH1, MMP7, MUTYH, MYH14, MYL3, PCDH19, PTEN, RAD51, STAT6, TGFB1, TIMP3, TNNT2, VEGFA

Column: 41467_2021_21146_MOESM12_ESM.xlsx-Supplemental_Data_File_10-Unnamed_23
Caption: according to analyses using the hypergeometric test (Supplementary Fig. 4a and Supplementary Data Files 8–**10**)  Supplementary Data 10
Genes (35): ABO, ADIPOQ, CACNA1S, CCL5, CD40, CTLA4, ELN, EXT1, F8, FGF2, GGT7, GSTM1, GSTP1, HLA-B, HSPB7, IGF1R, IL10, IL1RN, JPH2, LPL, MBL2, MMP9, MPO, MTHFR, NAT2, NOS3, PARP1, PROC, SPAG4, STXBP1, SUCLA2, TGFB1, TNF, TRAF1, VHL

Column: 41467_2021_21146_MOESM12_ESM.xlsx-Supplemental_Data_File_10-Unnamed_24
Caption: according to analyses using the hypergeometric test (Supplementary Fig. 4a and Supplementary Data Files 8–**10**)  Supplementary Data 10
Genes (34): ACE, ASXL1, BLM, BMPR1A, CARD14, CDKN1C, CTLA4, CYBA, EGFR, GABBR1, HLA-DRB1, IL13, IL1B, IL23R, IL6, ING1, MCHR1, MDM2, MLH1, MMP3, MMP9, MSRA, MTHFR, MYH6, NPPA, RETN, SERPINC1, SERPINE1, TGFB1, TLR2, TP53, VDR, VEGFA, XPA

Column: 41467_2021_21146_MOESM12_ESM.xlsx-Supplemental_Data_File_10-Unnamed_25
Caption: according to analyses using the hypergeometric test (Supplementary Fig. 4a and Supplementary Data Files 8–**10**)  Supplementary Data 10
Genes (33): ACTC1, ACVRL1, ADRB2, ADRB3, ALOX5, ANGPTL7, ATN1, ATP7B, BLK, CLCN1, COX8A, EGLN1, EXT2, FGA, FGG, HHEX, HLA-DQA1, IFNG, IL10, IL18, IL1B, IL23R, IL6, MTHFR, MYL3, NFKB1, NOS3, NR3C1, SOD2, TLR4, TP53, VDR, XRCC1

Column: 41467_2021_21146_MOESM12_ESM.xlsx-Supplemental_Data_File_10-Unnamed_26
Caption: according to analyses using the hypergeometric test (Supplementary Fig. 4a and Supplementary Data Files 8–**10**)  Supplementary Data 10
Genes (33): APOB, BRCA2, CDKN2A, CYP11B2, EDN1, ERBB2, F5, FCGR2A, HFE, HLA-A, HLA-B, HLA-C, HLA-DPB1, IL2RG, IL4, IL4R, IRS1, KLHL20, KRAS, LANCL1, MTHFR, P2RY12, PCSK9, PGC, PON1, PRPF6, SERPINE1, TET2, TLR2, TNF, TNFRSF1B, TSLP, XRCC2

Column: 41467_2021_21146_MOESM12_ESM.xlsx-Supplemental_Data_File_10-Unnamed_27
Caption: according to analyses using the hypergeometric test (Supplementary Fig. 4a and Supplementary Data Files 8–**10**)  Supplementary Data 10
Genes (33): ALDH2, BMPR2, CCND1, CDKN2B, CYP2E1, ERCC1, ESR1, F5, F8, FCGR3A, FXN, GJB2, GSTP1, HLA-DRB1, ICAM1, IFNG, IL18, IL1A, IL33R, IL6, ITGB3, JAK2, LMNA, MYH9, PGM1, PIK3CA, PRRT2, RET, RYR1, TGFB1, TLR3, TNFAIP3, VDR

Column: 41467_2021_21146_MOESM12_ESM.xlsx-Supplemental_Data_File_10-Unnamed_28
Caption: according to analyses using the hypergeometric test (Supplementary Fig. 4a and Supplementary Data Files 8–**10**)  Supplementary Data 10
Genes (34): AGT, AGTR2, AJUBA, APOA4, ATP1A1, BAG3, CCL5, CD14, FANCC, FGA, FLT3, HTT, IFNG, IL10, IL18, IL1B, IL4, INS, JAK2, KCNJ10, MEFV, MSH2, MTHFR, MYOZ2, NAPRT, NIPBL, PDCD1, POLD1, PROS1, PTGS2, SCN4A, TGFB1, TP53, XPC

Column: 41467_2021_21146_MOESM12_ESM.xlsx-Supplemental_Data_File_10-Unnamed_29
Caption: according to analyses using the hypergeometric test (Supplementary Fig. 4a and Supplementary Data Files 8–**10**)  Supplementary Data 10
Genes (32): ACE, APOB, BCL11A, CALM3, CCR5, CHRNB2, COMT, CRP, CYP4F2, CYSLTR1, ESR1, FANCA, FLT4, GSTT1, HLA-DPB1, HLA-DQA1, IL12B, JAK2, MBL2, MMP9, MPV17, MTHFR, MUTYH, PCSK9, PLOD2, PTEN, SERPINE1, SRSF2, TGFB1, TNF, VDR, VEGFA

Column: 41467_2021_21146_MOESM12_ESM.xlsx-Supplemental_Data_File_10-Unnamed_30
Caption: according to analyses using the hypergeometric test (Supplementary Fig. 4a and Supplementary Data Files 8–**10**)  Supplementary Data 10
Genes (33): ABCB1, ACE, ADRB2, CDKN2A, CFI, CTLA4, FCGR2A, GABRB3, GSTM1, H2BC12, HLA-A, HLA-C, HOXD3, IL18, IL1RN, IL2, IL4R, KIR3DL1, LTA, MGMT, MMP1, MTR, NPPA, PCNA, PPARG, SIM2, SULT1A1, TCAP, TK2, TLR9, VDR, VWF, XRCC3

Column: 41467_2021_21146_MOESM12_ESM.xlsx-Supplemental_Data_File_10-Unnamed_31
Caption: according to analyses using the hypergeometric test (Supplementary Fig. 4a and Supplementary Data Files 8–**10**)  Supplementary Data 10
Genes (32): ABCB1, ANGPTL4, CTNNB1, EFHC1, EGFR, ERCC2, FOXO3, FRAS1, GSTM1, GSTT1, HLA-A, ICAM1, IFNG, IGF2BP2, IL1B, IL1RN, IL6, LDB3, LIG4, LTBP4, MICA, MTRR, MYL2, NFKB1, RAG2, SKIC2, SLC6A4, SLCO1B1, TERT, TLR4, TNNI3, TRIM63

Column: 41467_2021_21146_MOESM12_ESM.xlsx-Supplemental_Data_File_10-Unnamed_32
Caption: according to analyses using the hypergeometric test (Supplementary Fig. 4a and Supplementary Data Files 8–**10**)  Supplementary Data 10
Genes (32): ACTN3, APOB, APOE, BCL11A, BRCA2, CCL2, CETP, CHEK2, COLEC12, CPB2, DES, EPCAM, ERAP1, FCGR3A, FGB, GBA1, HLA-B, HLA-DQB1, MMP9, NPSR1, NQO1, NRP1, OGG1, PICALM, PPARA, PPARG, PRNP, RYR2, SACK1D, SELE, SF3B1, TP53INP1

Column: 41467_2021_21146_MOESM12_ESM.xlsx-Supplemental_Data_File_10-Unnamed_33
Caption: according to analyses using the hypergeometric test (Supplementary Fig. 4a and Supplementary Data Files 8–**10**)  Supplementary Data 10
Genes (33): AGT, AR, CDH1, CTLA4, CYBA, DMD, ESR1, F13A1, FCGR3B, GATA4, GSTP1, HAO1, HIF1AN, HLA-A, IL10, IL1RN, IL4, ITPKC, KCNQ1, LTA, MTHFR, MYBPC3, NF2, NRXN1, RAF1, SELP, SMAD6, SMC3, TYMS, U2AF1, VEGFA, VWF, XRCC6

Column: 41467_2021_21146_MOESM12_ESM.xlsx-Supplemental_Data_File_10-Unnamed_34
Caption: according to analyses using the hypergeometric test (Supplementary Fig. 4a and Supplementary Data Files 8–**10**)  Supplementary Data 10
Genes (34): ABCG2, APOE, BRAF, CETP, CHEK2, ENPP1, ERCC1, ERCC3, ESR1, FCGR2A, FCGR3B, GATA4, GSTM1, HAMP, HLA-C, IDH1, IL10, IL18, IL1A, LTA, MLH1, MYH7, NFE2L2, NOS3, PDGFB, PTPN22, RAD50, SLC6A2, SOD2, STAT4, TFPI, TLR6, TPM2, XRCC1

Column: 41467_2021_21146_MOESM12_ESM.xlsx-Supplemental_Data_File_10-Unnamed_35
Caption: according to analyses using the hypergeometric test (Supplementary Fig. 4a and Supplementary Data Files 8–**10**)  Supplementary Data 10
Genes (32): ABCG2, ALDH2, CRP, CYP1B1, DMD, EFEMP1, F12, FLG, GCK, GP1BA, GPX1, HBA1, HLA-B, HLA-DRB1, IDH1, IGFBP3, IL17A, IL1A, KCNE1, KDM3A, KIR2DL3, MSH2, NOD2, NOTCH1, OGG1, PNPLA2, PPARA, RAG1, REN, RRM2B, SCGB1A1, TGFB1

Column: 41467_2021_21146_MOESM12_ESM.xlsx-Supplemental_Data_File_10-Unnamed_36
Caption: according to analyses using the hypergeometric test (Supplementary Fig. 4a and Supplementary Data Files 8–**10**)  Supplementary Data 10
Genes (33): ACE2, AKT3, ALDH2, ANKRD1, APOB, BDKRB2, CMA1, CYP2B6, CYP2C19, ERCC6, F11, F2, FCRL3, G6PD, HLA-C, HLA-DPB1, HLA-DRB1, IDH2, IGF1, IL13, IL1B, LYVE1, MMP9, MTHFR, NFKB1, NQO1, PLAT, PTPN11, TGFB1, TIMP3, TLR4, TRPC6, VHL

Column: 41467_2021_21146_MOESM12_ESM.xlsx-Supplemental_Data_File_10-Unnamed_37
Caption: according to analyses using the hypergeometric test (Supplementary Fig. 4a and Supplementary Data Files 8–**10**)  Supplementary Data 10
Genes (33): ACE, ACE2, ALOX5AP, AXL, BDKRB2, CCL5, CCN2, CCR5, CGA, DYSF, EPCAM, F2, FLT3, GGCX, GSTM1, HLA-DPB1, HNF1A, IFNG, IGF2, IL6, MLH1, MTHFR, MYO1B, NPPB, PDE11A, SDHB, SGCD, SLC22A5, TERT, THBD, TLR2, TLR4, TNF

Column: 41467_2021_21146_MOESM12_ESM.xlsx-Supplemental_Data_File_10-Unnamed_38
Caption: according to analyses using the hypergeometric test (Supplementary Fig. 4a and Supplementary Data Files 8–**10**)  Supplementary Data 10
Genes (33): ATG7, AURKA, BNIP3, BRAF, CCL2, CRLF2, CRX, CYBA, CYP1B1, DNMT3A, EDN1, FGB, GSTM1, HLA-DPB1, IGF1R, IL17A, IL6R, ITGA2B, KCNE2, KIR3DS1, KRAS, NAT2, NOS3, NR3C1, PDCD1, PLA2G1B, PON1, PTEN, SDHD, SLC25A4, STAT4, TSC1, VEGFA

Column: 41467_2021_21146_MOESM12_ESM.xlsx-Supplemental_Data_File_10-Unnamed_39
Caption: according to analyses using the hypergeometric test (Supplementary Fig. 4a and Supplementary Data Files 8–**10**)  Supplementary Data 10
Genes (32): ACE, ACTN2, AGT, AMPD1, CALR, CBS, CCL2, CCND1, COX8A, CTLA4, CYP3A5, ERCC5, ERG, GCKR, GSTT1, HLA-DQA1, HLA-DQB1, HMOX2, IL12B, IL18, IL1A, IL4, LTA, NOS3, PLAU, SCN5A, SORL1, STK11, TLR9, TMEM45A, VDR, XRCC5

Column: 41467_2021_21146_MOESM12_ESM.xlsx-Supplemental_Data_File_10-Unnamed_40
Caption: according to analyses using the hypergeometric test (Supplementary Fig. 4a and Supplementary Data Files 8–**10**)  Supplementary Data 10
Genes (34): ATM, CD14, COL1A1, CRP, CYP3A5, EDN1, GNB3, GP6, GSTZ1, HLA-B, HNF4A, ICAM1, IFNG, IGF1, IL18, IL2, ITGB3, JAK2, KIR3DL1, PALB2, PKP2, PRKDC, PTGDR, PTK2B, RGS7, SCN5A, SELE, SMC1A, SYN2, SYNPO, TGFB1, TLR4, TNFRSF1A, VEGFA

Column: 41467_2021_21146_MOESM12_ESM.xlsx-Supplemental_Data_File_10-Unnamed_41
Caption: according to analyses using the hypergeometric test (Supplementary Fig. 4a and Supplementary Data Files 8–**10**)  Supplementary Data 10
Genes (33): ABL1, ADRB3, BAG5, BMPR2, CASP3, CD209, CD40, EDNRA, ELN, F11, FLT4, FUT3, GLCE, GSTM1, GSTT1, HLA-DPB1, HLA-DQB1, MMP3, MPO, MYH7, NOS1, NOS3, NUDT1, POLG, PON2, PTEN, PTGS2, SOD2, SOS1, TP53, TYMS, VDR, XRCC2

Column: 41467_2021_21146_MOESM12_ESM.xlsx-Supplemental_Data_File_10-Unnamed_42
Caption: according to analyses using the hypergeometric test (Supplementary Fig. 4a and Supplementary Data Files 8–**10**)  Supplementary Data 10
Genes (32): AGTR2, APOA4, CASP8, CCL2, CCNA2, CDH1, CYP1A2, CYP1B1, ENPP1, EPAS1, FGB, FHL1, FTO, GSTM1, HLA-A, HSPA1L, IL2, KIR2DL2, MBL2, MICA, MTRR, NKX2-1, NRXN1, PMS2, PON1, PRTN3, SCN8A, SELE, SKIL, SMAD7, TBX1, ZBTB17

Column: 41467_2021_21146_MOESM12_ESM.xlsx-Supplemental_Data_File_10-Unnamed_43
Caption: according to analyses using the hypergeometric test (Supplementary Fig. 4a and Supplementary Data Files 8–**10**)  Supplementary Data 10
Genes (32): ABCB1, ADRB2, ATR, CRP, CTLA4, CYBA, CYP2E1, CYP3A4, DSC2, EDN1, FAM117B, FBN1, FCGR3A, GLA, HRAS, IL12B, IRF5, ITGB3, MAOA, MICA, MLH1, MMP1, MMP9, MTNR1B, MTR, NQO1, NRAS, SELP, SKIC2, SPRED1, TLR4, XRCC1

Column: 41467_2021_21146_MOESM12_ESM.xlsx-Supplemental_Data_File_10-Unnamed_44
Caption: according to analyses using the hypergeometric test (Supplementary Fig. 4a and Supplementary Data Files 8–**10**)  Supplementary Data 10
Genes (31): ABCG2, AGT, AGTR1, APC, AREG, CDKN1A, CETP, CYP3A4, DMPK, EDNRA, EFNA1, EPHX1, ERCC2, FCRL3, GAA, GNE, GSTT1, HLA-DQA1, IDH1, IGF1, IL18, IL1A, IL21, MMP3, MMP9, MSH2, NOD2, NQO1, PPARGC1A, SERPINA1, SOD2

Column: 41467_2021_21146_MOESM12_ESM.xlsx-Supplemental_Data_File_10-Unnamed_45
Caption: according to analyses using the hypergeometric test (Supplementary Fig. 4a and Supplementary Data Files 8–**10**)  Supplementary Data 10
Genes (33): ADH1B, APC, APOE, ARMC5, ATM, C5, CDKN2A, CRB1, CYP3A5, FGFR2, HFE, HLA-A, IL10, IL1A, IL1B, IL1RN, IL4, INS, MBL2, MIF, MTR, NRAS, NRP1, PRKAG2, PTGS2, PTPN11, PYCR1, SERPING1, SIX3, TGFB1, TLR9, TNS1, TRAF1

Column: 41467_2021_21146_MOESM12_ESM.xlsx-Supplemental_Data_File_10-Unnamed_46
Caption: according to analyses using the hypergeometric test (Supplementary Fig. 4a and Supplementary Data Files 8–**10**)  Supplementary Data 10
Genes (31): APOE, CCR5, COL6A2, DPP10, F2, FUT2, GSTM1, GUCY2D, HLA-A, HLA-DRB1, IL10, IL23R, KIT, LIG1, MPO, MSH2, MTHFR, NEIL1, NOS3, NPM1, NRP2, PPARGC1A, SCN5A, SLC11A1, TLR9, TNFSF4, UNC5C, VDR, XPA, XRCC3, ZMYND8

Column: 41467_2021_21146_MOESM12_ESM.xlsx-Supplemental_Data_File_10-Unnamed_47
Caption: according to analyses using the hypergeometric test (Supplementary Fig. 4a and Supplementary Data Files 8–**10**)  Supplementary Data 10
Genes (33): AURKA, CAV1, CX3CR1, ESR1, F5, FBXW7, FGFR1, FHOD3, GAN, GSTT1, HERC1, HNMT, IL12B, IL1B, IL2RA, KIT, LIG3, LIPC, LPL, MAOA, MEN1, MPO, MTRR, NOS3, NPPB, NR1I2, RETN, SDHB, SOD1, TBX21, TCF7L2, TLR1, TNFRSF1A

Column: 41467_2021_21146_MOESM12_ESM.xlsx-Supplemental_Data_File_10-Unnamed_48
Caption: according to analyses using the hypergeometric test (Supplementary Fig. 4a and Supplementary Data Files 8–**10**)  Supplementary Data 10
Genes (29): ABL1, ACVRL1, ALOX5AP, AMPD1, ANKRD1, APOA1, CXCL12, CYP17A1, CYP3A5, DAZ1, DCLRE1C, ERAL1, FBXO32, GSR, IL10, IL2, IL6, LPA, MMP3, NF1, PADI4, PGC, PON1, PUS1, RAD52, REN, TERT, TLR3, TP53

Column: 41467_2021_21146_MOESM12_ESM.xlsx-Supplemental_Data_File_10-Unnamed_49
Caption: according to analyses using the hypergeometric test (Supplementary Fig. 4a and Supplementary Data Files 8–**10**)  Supplementary Data 10
Genes (32): ABCG2, AGT, APOA1, APOE, CD40, CEBPA, CFTR, CHEK2, CNBP, DHFR, FABP1, GABRA6, GSTM1, GSTP1, GSTT1, IFIH1, IL12RB2, IL2, ISL1, ITGAM, JAK2, LEP, LIG4, LTBP4, MAPT, MMP2, MMP3, MSH2, MYO9B, POLB, PPP1R13L, VEGFA

Column: 41467_2021_21146_MOESM12_ESM.xlsx-Supplemental_Data_File_10-Unnamed_50
Caption: according to analyses using the hypergeometric test (Supplementary Fig. 4a and Supplementary Data Files 8–**10**)  Supplementary Data 10
Genes (33): ABCA1, ACE, ATP2B1, BLK, CCR2, COX8A, CX3CR1, EGFR, F5, FANCG, GGCX, GSTP1, HLA-DPB1, IFNG, IL1RN, IL6, KCNH2, LTA, MMP3, MPV17, MSH6, MTHFR, NAT2, NEIL1, NFATC2, OGG1, PIK3CA, POLE, PYCR2, SPP1, TNFRSF1A, XPC, XRCC1

Column: 41467_2021_21146_MOESM12_ESM.xlsx-Supplemental_Data_File_10-Unnamed_51
Caption: according to analyses using the hypergeometric test (Supplementary Fig. 4a and Supplementary Data Files 8–**10**)  Supplementary Data 10
Genes (29): AGTR1, AR, CASQ2, CD36, CYP11B2, DNMT3A, FGF1, GLA, GSTP1, HLA-DQA1, IL18, IL7R, JAK2, KIR2DS1, LIPC, MDM2, MMP3, MTRR, NAT2, NDUFA12, NOS3, NQO1, PLAT, POMT1, PROZ, RET, RLF, VDR, WFS1

Column: 41467_2021_21146_MOESM12_ESM.xlsx-Supplemental_Data_File_10-Unnamed_52
Caption: according to analyses using the hypergeometric test (Supplementary Fig. 4a and Supplementary Data Files 8–**10**)  Supplementary Data 10
Genes (32): BLK, BRIP1, CCR5, CHST7, CXCR2, CYP3A5, DSG2, ESR2, FXN, HAVCR1, HFE, IGF2, IL12B, IL18BP, IL23R, IL7R, KCNK3, LEPR, LTA, MBL2, MMP2, NPM1, NRXN1, OGG1, POLG2, PTGS2, PTPN11, RAD51, SF3B1, SLC2A1, SLC6A4, TNFRSF1B

Column: 41467_2021_21146_MOESM12_ESM.xlsx-Supplemental_Data_File_10-Unnamed_53
Caption: according to analyses using the hypergeometric test (Supplementary Fig. 4a and Supplementary Data Files 8–**10**)  Supplementary Data 10
Genes (32): ACE2, AGTR1, APC, BCL2, CALR, CCL2, CCL5, CCND1, CLCN2, CLEC16A, CREBBP, CXCL10, FAS, HLA-A, IL10, IL17A, IL21, KIR2DL1, MBL2, MSH6, OLR1, PDGFRB, PROS1, PTPN11, PTPRB, RNASEL, SIRT1, SLC2A9, SNCA, SPINK5, TLR4, VEGFC

Column: 41467_2021_21146_MOESM12_ESM.xlsx-Supplemental_Data_File_10-Unnamed_54
Caption: according to analyses using the hypergeometric test (Supplementary Fig. 4a and Supplementary Data Files 8–**10**)  Supplementary Data 10
Genes (33): ABCB1, ADRB2, AIP, APOB, BRCA2, CCR5, CETP, CFHR5, COMT, CYP1A2, GCNT2, INS, IRF5, ITGA2, KIR2DS3, KIR3DL1, MMP9, NAT2, NKX2-5, PALB2, POLH, POMT2, PON1, PSIP1, SELE, SLC25A12, SLC6A4, SMAD4, TGFB1, TLR5, TNIP1, UCP2, VCL

Column: 41467_2021_21146_MOESM12_ESM.xlsx-Supplemental_Data_File_10-Unnamed_55
Caption: according to analyses using the hypergeometric test (Supplementary Fig. 4a and Supplementary Data Files 8–**10**)  Supplementary Data 10
Genes (33): ABCB1, ACTN3, AICDA, ALDH1A1, APOA5, CAT, CD14, CDH1, DMPK, ESR1, FCGR2B, FTO, GJA1, GLA, GSTM1, HBS1L, HLA-B, IL12A, IL18, IL1B, IL4R, KIR2DS5, MAPT, MEFV, MTSS1, MYL3, NTHL1, OGG1, SOD2, TBXA2R, TLR2, TLR9, TRIM55

Column: 41467_2021_21146_MOESM12_ESM.xlsx-Supplemental_Data_File_10-Unnamed_56
Caption: according to analyses using the hypergeometric test (Supplementary Fig. 4a and Supplementary Data Files 8–**10**)  Supplementary Data 10
Genes (32): ADRB3, AR, BMPR1A, CAV3, CBS, CDKN2B, CYP1A1, DNMT3A, EDNRB, ERBB4, FEN1, FGF1, GH1, GRK4, GSTM1, GSTT1, HLA-G, IL33, IRF5, KCNQ3, MMP1, NMB, PCSK9, PPARG, RET, RGS14, SERPINF1, STAT4, TGFB2, TNFRSF1B, TNFRSF8, VARS2

Column: 41467_2021_21146_MOESM12_ESM.xlsx-Supplemental_Data_File_10-Unnamed_57
Caption: according to analyses using the hypergeometric test (Supplementary Fig. 4a and Supplementary Data Files 8–**10**)  Supplementary Data 10
Genes (30): ABCC2, ATXN3, C9orf72, CACNA1A, CALM3, CYP19A1, DGUOK, ESR1, F13A1, FGB, GNAS, HFE, IFNG, IGF2, INS, KIR2DS4, LEPR, MMUT, MYOCD, NCOA7, PON1, PTGS2, PTPN11, RAD23B, SERPINA1, SERPINE1, SGCG, TLR9, TNFAIP3, VEGFA

Column: 41467_2021_21146_MOESM12_ESM.xlsx-Supplemental_Data_File_10-Unnamed_58
Caption: according to analyses using the hypergeometric test (Supplementary Fig. 4a and Supplementary Data Files 8–**10**)  Supplementary Data 10
Genes (32): AGTR1, BANK1, CYP1A1, CYP3A4, DNA2, EPM2A, ERAP1, ETS2, F7, FKRP, HLA-DPB1, IDH1, IDH2, IL17F, IL1RN, IL4, IL4R, KIR3DL1, LPO, MPO, MSMB, NR3C2, PCNA, PPARD, SCARB1, SERPINE1, SERPINF1, SPRYD4, STAT4, TLR6, UIMC1, WDHD1

Column: 41467_2021_21146_MOESM12_ESM.xlsx-Supplemental_Data_File_10-Unnamed_59
Caption: according to analyses using the hypergeometric test (Supplementary Fig. 4a and Supplementary Data Files 8–**10**)  Supplementary Data 10
Genes (31): ADA, AGTR1, CACNA1H, CAVIN4, CCL2, CCR2, CCR5, CD40, CFHR4, DAB2IP, DNMT3B, ERCC5, ESR2, HTR3B, IL1A, IL1RN, IL4, ITPR1, JAK2, KIR2DS2, KIR3DL1, KIR3DS1, KLF2, KRAS, LDLR, MAX, MTRR, NOS2, PAH, SERPINE1, VDR

Column: 41467_2021_21146_MOESM12_ESM.xlsx-Supplemental_Data_File_10-Unnamed_60
Caption: according to analyses using the hypergeometric test (Supplementary Fig. 4a and Supplementary Data Files 8–**10**)  Supplementary Data 10
Genes (33): CD14, CDKN1A, CFHR4, COX8A, CPT2, CYP3A5, F2, GNB3, HLA-C, HLA-DPA1, HSD17B2, IL10, IL1RN, IL23A, IL5, KIR2DL3, KIR3DS1, KRAS, LPA, MC4R, MECP2, MEFV, MICA, MMP2, NPPB, PRDX2, PRKACA, SCN3A, SETD2, SUCLG1, TCF7L2, TLR9, VDR

Column: 41467_2021_21146_MOESM12_ESM.xlsx-Supplemental_Data_File_10-Unnamed_61
Caption: according to analyses using the hypergeometric test (Supplementary Fig. 4a and Supplementary Data Files 8–**10**)  Supplementary Data 10
Genes (33): ABCB1, ANKRD1, CACNA1D, CCND1, CD226, CDH1, CDKN1A, CYP1A1, CYP2E1, FABP2, GSTP1, HRAS, HSD11B1, IL12B, IL17A, IL6, KCNJ2, KIR2DL4, LCN2, MICB, MMP9, MPO, NFE2L2, NFKB1, PARL, PDYN, PTGIS, RAI14, SELP, SRSF2, TIMP1, TNIP1, TP53
